Paper: PMC6504211 (part 4 of 4)
Gene lists read by software from the paper's tables and supplementary files (Rummagene). Names were converted to human gene symbols, whatever the organism studied; row order is not kept.

Column: JEM_20190185_TableS1.xlsx-Table_S9-Unnamed_187
Caption: Tables S1-S9 (XLS)
Genes (12): BTBD6 C22orf39 CALU DENND6B EFNA4 LRFN4 PTRHD1 RASSF4 SLC38A6 TJP2 UBL4A ZNF250

Column: JEM_20190185_TableS1.xlsx-Table_S9-Unnamed_188
Caption: Tables S1-S9 (XLS)
Genes (11): ALDH3A2 BLOC1S4 DUSP22 MRFAP1 P2RX4 PABIR1 RHBDD1 RPN1 TRMO ZFYVE21 ZNF296

Column: JEM_20190185_TableS1.xlsx-Table_S9-Unnamed_189
Caption: Tables S1-S9 (XLS)
Genes (9): AP2S1 CDKN2C DESI1 GJC2 PPME1 RAB13 SH3GL1 SVBP TMEM98

Column: JEM_20190185_TableS1.xlsx-Table_S9-Unnamed_190
Caption: Tables S1-S9 (XLS)
Genes (10): CCL5 FAM117B HLA-DMB HLA-DPA1 HLA-DPB1 HLA-DQA1 HLA-DRB3 PGAP3 PIK3IP1 ZNF395

Column: JEM_20190185_TableS1.xlsx-Table_S9-Unnamed_191
Caption: Tables S1-S9 (XLS)
Genes (6): GABPB2 KLF12 LRIG2 NUP43 TRMT2B ZNF264

Column: JEM_20190185_TableS1.xlsx-Table_S9-Unnamed_192
Caption: Tables S1-S9 (XLS)
Genes (10): BID DTX3L FAP KCND1 MAFF NKIRAS1 PDCD1LG2 SCARF1 SLC25A34 XRN1

Column: JEM_20190185_TableS1.xlsx-Table_S9-Unnamed_193
Caption: Tables S1-S9 (XLS)
Genes (7): CFAP77 CLCN3 FERRY3 IL21R KLHL25 PCDHGB6 TFRC

Column: JEM_20190185_TableS1.xlsx-Table_S9-Unnamed_194
Caption: Tables S1-S9 (XLS)
Genes (12): BTG2 HIVEP1 IER5 MAML1 MFSD2A PLEKHJ1 RRBP1 SIRT2 SUPT6H TIAL1 ZNF276 ZNF282

Column: JEM_20190185_TableS1.xlsx-Table_S9-Unnamed_195
Caption: Tables S1-S9 (XLS)
Genes (11): ALDOA CLK3 DTX2 GNAQ QTMAN RAB43 SERTAD3 SLC16A6 TAPBP TSPAN2 USP32

Column: JEM_20190185_TableS1.xlsx-Table_S9-Unnamed_196
Caption: Tables S1-S9 (XLS)
Genes (11): APOBEC3F CHAF1A GFI1 HOXB4 IDH2 MTHFD1 MTHFD1L PDCD1 RRM1 SLAMF7 TMEM237

Column: JEM_20190185_TableS1.xlsx-Table_S9-Unnamed_197
Caption: Tables S1-S9 (XLS)
Genes (16): ACKR5 AGL AGRN ANKS6 CCDC197 CCT8L2 ERG28 MAGED2 MECOM OR2B2 SDC2 SHOX2 SLC25A3 SRGAP2 VAMP1 ZNF655

Column: JEM_20190185_TableS1.xlsx-Table_S9-Unnamed_199
Caption: Tables S1-S9 (XLS)
Genes (5): ADNP IL4R MFSD11 PSMA1 RHOT1

Column: JEM_20190185_TableS1.xlsx-Table_S9-Unnamed_200
Caption: Tables S1-S9 (XLS)
Genes (11): ACOT4 EXTL2 GFRA2 HOPX JAKMIP2 LRRC1 NMUR1 PARM1 SNX25 TOP6BL ZNF532

Column: JEM_20190185_TableS1.xlsx-Table_S9-Unnamed_202
Caption: Tables S1-S9 (XLS)
Genes (11): ADORA3 CACNA2D3 CAMK1 CD244 CD4 CDKN1C DRC2 HRK IL5RA LGALS2 OLFM1

Column: JEM_20190185_TableS1.xlsx-Table_S9-Unnamed_203
Caption: Tables S1-S9 (XLS)
Genes (9): DEPP1 PSME2 PTX3 RMI2 SUCNR1 TFEC TM4SF1 TRIM69 VAMP5

Column: JEM_20190185_TableS1.xlsx-Table_S9-Unnamed_204
Caption: Tables S1-S9 (XLS)
Genes (11): ATOSA BBS2 C1orf35 CIITA COG1 GATAD1 HLA-DMA MAN1B1 PAXX SFT2D3 SLC23A2

Column: JEM_20190185_TableS1.xlsx-Table_S9-Unnamed_205
Caption: Tables S1-S9 (XLS)
Genes (9): ACP2 ACTMAP ARNT CYB5D2 LNPEP NRM RUBCN ZDHHC24 ZNF688

Column: JEM_20190185_TableS1.xlsx-Table_S9-Unnamed_206
Caption: Tables S1-S9 (XLS)
Genes (9): BUD31 C4orf33 FAM170B HEBP1 IFNAR2 POLB RHBDF2 TIFA UNC13D

Column: JEM_20190185_TableS1.xlsx-Table_S9-Unnamed_207
Caption: Tables S1-S9 (XLS)
Genes (8): CYREN FXYD5 GRHL1 IFT122 ITCH NUAK1 POLR3C VPS11

Column: JEM_20190185_TableS1.xlsx-Table_S9-Unnamed_208
Caption: Tables S1-S9 (XLS)
Genes (160): A3GALT2 ACY3 ADM2 ADRA2A AGAP2 ARID5A AS3MT ATAT1 BARD1 BMP1 C19orf47 C1QTNF6 CASP3 CDC27 CDC42EP1 CFAP119 CFAP46 CHRM2 CHRNE CHST11 CLOCK CNIH2 CPLX2 CRYM CTSV CTU2 CYGB DACH1 DDX31 DKK3 DLX2 DMKN DYDC2 FAIM FAT3 FBXO43 FERD3L FKBP2 FMO2 FOXM1 FOXP1 FOXRED2 GABRE GARIN5A GFOD1 GPR20 GPR45 GPRASP1 GSTM1 HILPDA HOXA6 HOXA7 HOXB1 HOXC6 HOXD3 IGSF8 INSL3 INSM1 IQGAP3 IRF7 IRS4 KCMF1 KIR2DS1 KIRREL2 KLC2 KLHL35 KRT17 KRTAP10-2 KSR2 LDB1 LHX6 LRP2BP MAG MDGA1 MED14 MELTF MINK1 MKI67 MOCS2 MRGPRX3 MSC MUSTN1 MYO1C N4BP1 NEUROG3 NHLH1 NIPAL2 NNT NOC4L NOX1 NPAS3 NR5A1 OR2AG2 OR8U9 OSBPL3 OTUB1 PAIP1 PARVB PEDS1 PHLDA1 PLD2 PPM1B PPP2R3A PPP2R5C PRR12 PRR4 PRRT1 PRSS50 PSIP1 RARRES2 RBM39 RBM4 RC3H1 RNASE1 RPH3AL RPS6KL1 RUMY4 RWDD2B SCAF1 SCRN2 SEMA6A SENP3 SHISA2 SLC1A2 SMYD5 SORBS2 SP6 SSX4 STS SUGCT SYT8 TAS2R10 TAS2R3 TCF20 TDRD10 TFAP4 TFG TIE1 TIGD1 TMEM65 TMSB4Y TNFRSF4 TSLP TTN TUBB8 TXLNG USP2 UTY UXT VWA7 WDR5B WNT5B XYLT1 ZAP70 ZBTB49 ZCCHC12 ZNF471 ZNF654 ZNF799 ZSCAN2

Column: JEM_20190185_TableS1.xlsx-Table_S9-Unnamed_209
Caption: Tables S1-S9 (XLS)
Genes (48): ACSF3 AMPD3 ANXA11 ARL17A ASL ATP8A1 BAZ2A CAVIN1 CORO6 CTRC ERV3-1 FABP4 FANCB FOXD4L1 GDF15 H1-3 H1-6 INPP4A KMT5A LYST MAB21L3 MAX MBNL2 MED15 MTG2 NBPF14 NLGN3 NUP43 OGDH PDPR PIR PTTG2 RBM39 RTN3 RTN4 SESTD1 SH2D3C SLX4IP STX16 THRA TIMP2 TMEM54 TRAPPC10 TRIM69 UCMA VTI1A ZBTB18 ZCCHC2

Column: JEM_20190185_TableS1.xlsx-Table_S9-Unnamed_210
Caption: Tables S1-S9 (XLS)
Genes (78): ABCF2 ANKEF1 AP3M2 APBA2 APOL3 ASIC1 ATP6V0E2 BEX5 C3orf18 CA11 CACHD1 CCL28 CDC50B CHCHD6 CHI3L2 CLIP3 CLMB CMSS1 CNN3 COX11 CTSF CYP2J2 DCHS1 DNTT DSC1 ECRG4 EFHD1 FAM184A FAM241B FAM24B FHIT GAMT GNPNAT1 GOLGA7B HAPLN3 JADE2 KLHL34 KPNA5 LRFN3 LRRC56 MAP3K9 MDN1 MTA3 MYH10 NDRG2 NOS3 NR2C2AP NRCAM NT5E NUMA1 P2RY10 PFN2 PLD6 PLEKHG4 QTRT1 RAB15 REEP6 RHOH RLN2 SALL2 SDR39U1 SFMBT1 SH2D3A SIRT4 SLC27A5 SORBS3 SPATC1L ST6GALNAC1 STMN1 SUPT3H THAP7 TMEM191B TRMT61A WDR74 ZC3H12B ZNF415 ZNF502 ZNF649

Column: JEM_20190185_TableS1.xlsx-Table_S9-Unnamed_211
Caption: Tables S1-S9 (XLS)
Genes (67): ADAMTS1 ANKRD28 C15orf40 CAMK1D CCR4 CCR9 CDH2 CEP68 CLCF1 CNR2 CSDE1 CYP4F22 DCP1B DCUN1D4 DDX19B DNTTIP2 EEF2KMT EPC1 FAM124B FAM167A FBXL4 FHL3 FMO5 GCSAML GPR19 INSIG1 ITPRIPL1 ITSN1 KICS2 LGALS12 LMNA ME1 NAP1L2 NEK6 PACS1 PDCL PDE7B PGBD3 PHLDB2 PITPNA PRKD3 PRXL2C RBBP4 RBMS1 RIOX2 SDC4 SEC62 SGCE SGSM1 SLC25A13 SLC35D4 SYT15 TCF7 TNFRSF13C TNRC6C TRPM7 UCP3 WNT10A XPNPEP2 YAF2 YTHDC1 ZFP69 ZNF254 ZNF347 ZNF699 ZP3 ZSCAN5A

Column: JEM_20190185_TableS1.xlsx-Table_S9-Unnamed_212
Caption: Tables S1-S9 (XLS)
Genes (69): ACSM3 AP5S1 ATP5F1D ATP5MJ B2M C1orf216 CA5A CD1A CEP162 CHFR CHTF8 CINP CRTAP CYTH2 DNAJC17 DTD1 FBXW4 FBXW9 FDPS FLYWCH2 FSD1 GET3 GPR35 HEXIM2 HGD IGFL2 INO80B IRF2BP1 KRT80 L1TD1 LRRC23 LY6G5C MAP6D1 METTL25B MFN1 NCAM1 NDN NELFE PARD6A PDK2 PHACTR1 PKIG PPP1R1C PROCA1 PTCD1 RALGDS RMC1 SAXO2 SAXO6 SCGB3A2 SF3B4 SLC20A2 SLC25A38 STX1A SURF2 SYNPO2 TAF5L THRB TPR TRIOBP TSPAN4 TTLL5 TXN2 UBE2J2 UTS2 UXS1 VMO1 ZNF358 ZNF93

Column: JEM_20190185_TableS1.xlsx-Table_S9-Unnamed_213
Caption: Tables S1-S9 (XLS)
Genes (67): AGO3 AKR1C4 ALAS1 ANXA7 BZW1 C1orf74 CHST2 CPNE5 DDX6 DNAJB14 DPP3 EGR2 EHHADH ENPP7 ERLIN2 ETHE1 F8A1 FBXO42 FBXW7 FCN3 FLYWCH1 GDAP2 GOSR2 GPATCH2L GTF2A1 GTF2IRD2B H3C8 HOOK3 IFI6 ITPKA KIR3DL3 KLHL15 LACC1 LIN37 LMAN2 LRIF1 MAP1LC3A MKKS MLLT1 MYCT1 NCBP3 NF1 NHLRC2 NLRP7 NSL1 PLEKHG2 PPP3CB PRDM1 PSMD1 RNF19A SAXO6 SECISBP2L SH3BP5 SLC25A47 SNRNP35 TAF13 TBC1D7 TCEAL9 TNIP3 TPCN2 TRAF6 UBR1 UBTD2 WAPL ZFR ZNF174 ZNF442

Column: JEM_20190185_TableS1.xlsx-Table_S9-Unnamed_214
Caption: Tables S1-S9 (XLS)
Genes (58): ALDH3B1 ARMC12 ARRB2 ARSB ASB7 ATP11C C5AR2 C6orf89 CEACAM21 CEP170 CLIP1 CMIP DICER1 DNAAF19 DSC2 DYNAP EXOC1 FAM151B FGF13 GALNT2 GDI1 GGT1 GGT5 HMGB3 IL10 JAG1 LMTK1 MACF1 MAST4 MCU MDM2 MRPL28 MT1M NR3C1 NUP58 PCYT1A PER1 PKNOX1 RAB36 RFLNB SFT2D2 SFXN5 SLCO3A1 SMTN SPINK8 STK40 STX17 STX5 SYCP2 TBKBP1 TET2 THEMIS2 TMED8 TMTC1 USF3 WASHC2C ZBTB16 ZKSCAN7

Column: JEM_20190185_TableS1.xlsx-Table_S9-Unnamed_215
Caption: Tables S1-S9 (XLS)
Genes (60): ABHD17C ACOT8 AKT2 ARMC8 ARPC4 ATF2 ATF7IP B3GALNT1 B3GALNT2 BBLN BCL2L15 BIK C1orf115 C6orf120 CBX6 CCNI CCNYL1 CDKN2B CYB5R2 EPC2 ERO1B FPGT FXR2 FYRD1 GAPVD1 GLCE GOLM1 GRM2 H6PD HCCS HERC4 HNMT HOXA5 HP1BP3 IKZF3 KAT5 KISS1R MAPK8IP1 MFAP4 NCEH1 NIT1 NOCT NT5DC3 OCIAD1 PACRG PARP8 POLDIP3 PRUNE1 PSMD13 SENP7 SFPQ SLX1B SPTY2D1 TMPO TRIM39 VSTM1 XKRX ZC3HAV1 ZCCHC8 ZNF611

Column: JEM_20190185_TableS1.xlsx-Table_S9-Unnamed_216
Caption: Tables S1-S9 (XLS)
Genes (62): ABTB2 ACAD8 ADAM10 ADAM15 ADAMTSL4 ALDH4A1 AMACR AP1S1 ARHGEF6 ATXN3 BPNT1 BTBD3 C6orf47 CAB39L CDC25C COCH DEF8 DHCR24 DHFR DNAJC1 F8 GALE GCNT2 GET4 GNB4 HDGFL3 IDH1 IKZF4 INPP4A KIAA0319L LGR4 LIAT1 LNPK MACF1 MAP4 MED18 NKX3-1 PDE6G PGPEP1 PHAF1 PLK1 PRKAG1 PRMT2 RBKS RELT RPS6KC1 SCNN1A SDCCAG8 SEC22C SH3BP2 SIGLEC7 SLCO1A2 SOCS4 SOCS5 SP110 TFCP2L1 TMEM236 TRPM4 USP30 XKR8 ZNF174 ZNF341

Column: JEM_20190185_TableS1.xlsx-Table_S9-Unnamed_217
Caption: Tables S1-S9 (XLS)
Genes (64): AICDA AKAP1 APOOL B4GALT6 BOLA2 CCNT1 CCNY CDK13 CNOT1 CRCP CSNK2A3 CTBP1 DDX3Y DHDH DHX8 EDA GAB3 GLB1L GMEB1 GPR15 HM13 HNRNPA1 HSBP1 KLHDC3 LILRA1 MLLT10 NAIF1 NFRKB NFYA PAPOLG PHC3 PLCB2 PPP4R3A PRKD2 PRPF6 PSRC1 PTPRA PTS QPRT RAB8A RALGPS2 RNF34 RPS27 SATB2 SEC31A SETD4 SIRAL1 SLC75A1 TCP11L1 TMEM161B TMEM259 TRAPPC11 TTLL4 UTY UVRAG VPS41 VPS53 WDHD1 ZFTRAF1 ZKSCAN5 ZNF326 ZNF79 ZNG1E ZSCAN29

Column: JEM_20190185_TableS1.xlsx-Table_S9-Unnamed_218
Caption: Tables S1-S9 (XLS)
Genes (40): ALX3 BCAM CAMKV CHRNA10 CLK3 CLTCL1 CTSL DEFB123 DMRTB1 EGFR FAM107A FAM120AOS FAM131C FZD5 H2BC26 HCAR3 HDLBP HOOK2 KIFC3 KIR2DL5A KRTAP21-2 LCE1F LNPEP MAGEL2 MID2 MSX1 NAPA PLA2G6 PPIL2 PRDM15 RAPGEFL1 RBM11 REPS2 ROGDI SLC6A9 STAG3 STAU1 TGFB1I1 ZACN ZNF554

Column: JEM_20190185_TableS1.xlsx-Table_S9-Unnamed_219
Caption: Tables S1-S9 (XLS)
Genes (143): ABCD4 ACOT11 ADAT2 ANKRD16 ARHGEF10 ARHGEF19 ATP6V0E1 ATXN7L2 B3GAT3 BATF3 BBS1 BCAP29 BCL7A BTRC C17orf67 C19orf44 CCDC120 CCDC24 CCN2 CCND1 CERKL CHD3 CLASRP CLCN7 CLEC10A CLEC4F CLN8 COLGALT2 COQ7 CSNK1E CTPS2 CYB561 CYP2E1 DCANP1 DCUN1D2 DECR2 DHRS11 DIDO1 DIP2C DISP1 DNAJC4 DPH7 DPPA4 DTX1 EFNA1 ELL3 ELP5 ELP6 ENOSF1 ENPP2 EPM2AIP1 ERCC2 FAAH2 FBXL6 FZD3 GATD1 GPATCH1 GPATCH2 GPRASP2 GSE1 GSTM4 GTPBP3 HEXD HPS4 IFT172 IL3RA IQCC KCNMB3 KIR2DS3 KIZ KPNA6 KRI1 L3MBTL2 LGALS4 LINS1 LTB LZTS2 ME3 MPPED2 MTCL2 MTG1 NOTCH4 NR2C1 NSMF NTRK1 P4HTM PABIR3 PBX4 PCYT2 PDE9A PFKM PIEZO1 PIK3R6 PLCL1 PLEKHA7 PLXNA1 POU2F2 PPP1R13B PPP1R3F PTRH2 RAD54B RDH16 RNF220 RRAGB SAMD10 SELENOI SFTPD SGF29 SH3BP4 SLC16A11 SLC22A5 SLC25A16 SLC33A2 SON SOX12 SPG7 SPIN3 SPON1 TBX19 TELO2 TMEM143 TRIM3 TRIM46 TRMT2A TSPYL5 TTL UBE2I UBQLNL VILL WDR86 WNT7A ZBTB48 ZNF10 ZNF154 ZNF202 ZNF470 ZNF484 ZNF512B ZNF513 ZNF605 ZNF74 ZNF875 ZRSR2

Column: JEM_20190185_TableS1.xlsx-Table_S9-Unnamed_220
Caption: Tables S1-S9 (XLS)
Genes (58): AIFM1 ALG11 ARMC10 ATP5MK AXL BRWD1 C11orf24 CAVIN3 CD86 CDK2 CEP76 CHM CSNK2A1 DCBLD1 DNAJB4 EMC6 EOGT ERCC8 FER GATC GPR174 IFNLR1 INTS4 ITGA1 KCTD3 KLF10 LDLRAD3 LIN52 LYZ MAP4K3 MAPRE2 MATR3 MCM7 MRE11 NAT1 NCBP1 NFATC2IP PANX1 PCNA PCNP PIP4K2B PLAAT2 PPM1G PPP2CB PPP2R1B PPP2R5D PRKAG2 RASSF4 SAMD4A SLC16A7 SLC25A3 SPON2 TBL3 THUMPD3 TMEM44 TUBB6 VPS50 ZNF280D

Column: JEM_20190185_TableS1.xlsx-Table_S9-Unnamed_221
Caption: Tables S1-S9 (XLS)
Genes (54): ACOX1 ACSL5 ACTR3B ARPC2 ARSD ATE1 BOLA2 BRWD3 CASP9 CAV2 CSNK1G1 FBXO38 FEZ2 GNB5 GOLGA7 H2BC18 H3C12 HK1 HPCAL1 KCMF1 LGALS8 LY6G6D MTRF1L MYCBP NDUFAF7 NDUFB6 NIPA2 NMNAT1 P2RY1 P2RY12 PAQR6 PNKD PSPH PUS10 QKI RBMX2 RNF6 SETD3 SF3A1 SHC1 SIKE1 SMPD4 SRGAP1 ST14 STK24 TAF12 TM6SF1 TMEM87B TMPRSS3 TMSB15A TUBA8 UBE2Z UBXN7 VEPH1

Column: JEM_20190185_TableS1.xlsx-Table_S9-Unnamed_222
Caption: Tables S1-S9 (XLS)
Genes (45): ACSL3 ACVR1B ADAMTS3 AIG1 ARHGAP6 ARL11 ASB7 ATP2C2 ATP9A B3GNT8 BMP2 CACFD1 CCL3L1 CCM2L CDADC1 CDKN2D CR1 DICER1 DLC1 GJB6 IVNS1ABP JAK3 LAMB3 LILRA6 LIPM MARK2 MGAM MKNK1 MYO1B NAIP NEDD4 PCSK9 PHC2 PIM3 PRDM5 PTGES RAB43 SHOX2 SLC10A2 SLC25A24 STIMATE TLN2 TLR8 TRO WFDC1

Column: JEM_20190185_TableS1.xlsx-Table_S9-Unnamed_223
Caption: Tables S1-S9 (XLS)
Genes (51): AGPAT3 AHNAK AP5M1 ATF6B ATP5MC2 ATRN AURKAIP1 BANF1 BAX BCCIP CACYBP CCL2 CCL3 CCL3L1 CD74 COPG2 ERAP1 FANCL FOLR2 GUF1 HNRNPA3 IL15RA IPO7 KIAA1143 KLF10 KNSTRN LAMP5 LTAP1 MKS1 NDUFV3 NOL6 PCBD1 PEX26 PPP1CA PRCC PRR7 PSEN2 RANBP3 RNF121 SASH1 SETD9 SOWAHC STX5 TAF15 TENT5A THRAP3 TLE5 UBE2E3 WDR20 ZKSCAN8 ZNF385A

Column: JEM_20190185_TableS1.xlsx-Table_S9-Unnamed_224
Caption: Tables S1-S9 (XLS)
Genes (38): AGTRAP APOL4 ARSB CAPNS2 CASP10 CDH23 CEL CETP CFB CSAD CXCL11 CXCL9 DISC1 DRC4 GALNT10 GNG8 GRIN3A GSTO2 H4C4 HBE1 HORMAD1 KCNE3 KIAA1958 LBR LONRF3 MTARC1 NFKBIZ PDLIM5 PIWIL4 PLAU PRKCD SECTM1 SLC26A8 SLC49A3 SNX20 TCF7L2 TOR1AIP2 UBE2D3

Column: JEM_20190185_TableS1.xlsx-Table_S9-Unnamed_225
Caption: Tables S1-S9 (XLS)
Genes (46): ABCC1 ACOT2 ADK ARMCX1 ASB3 ASPSCR1 ATF4 BCR BRWD1 CDK8 CHI3L2 CXCR5 DHRS4 DIS3 DOK2 ERAP2 FAM156A GET4 GPAT4 GPHRB GRAP IFT38 JADE1 MANEA MBTPS1 MCAT MCRIP2 MRFAP1L1 NBPF3 NOC4L NOMO1 ODF2 P2RX5 PCK2 RFC2 RFC3 SAMHD1 SCML4 SDHAF1 ST3GAL1 STK16 TMEM168 TMEM273 VPS16 ZNF286A ZNF655

Column: JEM_20190185_TableS1.xlsx-Table_S9-Unnamed_226
Caption: Tables S1-S9 (XLS)
Genes (22): ADRA2C ANKRD9 BDNF CAPN11 CBX3 CHRNB3 EXOC4 FCGR3A GDF1 GPC6 HOXC10 ISLR MTRF1 PAIP2B PHLDB1 PTPN6 PVALB TIAM2 TMSB4X TNRC6B TNS4 WDTC1

Column: JEM_20190185_TableS1.xlsx-Table_S9-Unnamed_227
Caption: Tables S1-S9 (XLS)
Genes (39): AHDC1 ANKRD17 BRWD1 CAMK2D CC2D1B COG5 DBT FAABTP FAM13A FBXO41 FKBP14 FYTTD1 GP5 GPRIN3 HACD3 IL7R MEGF8 MRTFB N4BP2 NAA40 NOL9 PLGLB2 PNPT1 POLR1B PPARGC1B PRKCE PTCD2 PTPRE PXMP4 RNF157 SH3KBP1 SPIN1 SUMF2 TRIM65 TTC17 USP13 ZNF280B ZNF585A ZNF813

Column: JEM_20190185_TableS1.xlsx-Table_S9-Unnamed_228
Caption: Tables S1-S9 (XLS)
Genes (32): ABHD17A ATG2B EED EFHB EIF1AD FZD6 GKAP1 HMGN3 KRTAP10-11 LRBA LY75 NADK2 PDE8A POLR2K POMZP3 POT1 PPHLN1 PRIM2 RPSA SACS SLC38A11 SMC6 SSR3 SUCO TMA16 TOGARAM1 TSN UBA2 ZNF302 ZNF561 ZNRF2 ZSCAN26

Column: JEM_20190185_TableS1.xlsx-Table_S9-Unnamed_229
Caption: Tables S1-S9 (XLS)
Genes (21): ANKRD20A1 CASP8 CLEC12A CPPED1 DHRS9 INKA2 LOC400499 MME MYLIP PGM5 PKN2 PRRG4 TBC1D3 THRA TLR10 TMEM45B TNNT1 UCP3 XKR3 ZNF33A ZNF652

Column: JEM_20190185_TableS1.xlsx-Table_S9-Unnamed_230
Caption: Tables S1-S9 (XLS)
Genes (156): ABCB6 ABCC10 ABCF2 ADAT3 ADCK1 ALG12 ANKRD13D AP2A2 APOBEC3C ARFRP1 ARMC5 ASB6 ATAD3A ATG4D ATN1 ATOH8 AVP B3GAT1 BAHD1 BAIAP2 BAP1 BCR BRMS1 C14orf132 C16orf86 C2CD2L CD300LB CDC42BPB CEP164 CEP250 CERS4 CIAO3 CIZ1 CLEC9A CLN6 COG7 COL6A2 COL9A2 CRTC1 CYB5D1 DCAF15 DHDDS DIP2A DIS3L2 DNASE1 DNMT3A DYRK1B EDC3 EHMT2 ELOVL1 ERCC6L2 ESS2 EVA1B FAM219A FBRS FIZ1 FRMD4B FSTL3 GPANK1 GRK5 GTPBP1 GTPBP2 HMOX2 HUWE1 IDH3G IER5L IGFBP4 IGHMBP2 IL4 INO80 ISYNA1 KCNAB2 KPTN LENG1 LIMD2 LPCAT4 MAP3K14 MED11 MICALL1 MIER2 MTCH1 MTHFSD MVD MYL5 NDST2 NFKBID NOC4L NRBP1 NSD1 NUBP2 OSBPL5 P3H4 PACS2 PIGO PILRB PLCB3 PNMA6A PPFIA4 PPP2R3B PRICKLE3 PRKCZ PSMD3 PSME1 PTDSS2 PTPN9 PUSL1 RCE1 RECQL5 RHBDD3 RHEX RIN1 RMND5B RNF25 RPL41 SCLY SEMA4G SESN2 SETD1B SLC22A23 SLC25A42 SLC25A45 SLC39A3 SMPD2 SNX18 SNX8 SPPL3 SSBP4 STOML1 TAF1 TAF6 TAMALIN TAOK2 TCTA TEX29 THADA THTPA TICAM1 TKFC TLR9 TMEM63A TMIGD2 TP53BP1 TRNAU1AP TTI1 UBE2E3 UBTF UQCR11 USP35 VAMP2 WDR25 ZFPL1 ZNF33B ZNF397 ZNF408 ZNF646 ZNF687

Column: JEM_20190185_TableS1.xlsx-Table_S9-Unnamed_231
Caption: Tables S1-S9 (XLS)
Genes (35): ABCB4 ADAM28 BCL11A BEND5 C1orf21 CD200 CD24 CD40 CNFN DNASE1L3 DPYSL4 FADS3 FBLN2 FCRL3 FCRLB FRMPD3 HBZ HLA-DQB1 JUP KATNAL1 KCNG1 LDB2 MMP23B MOB3B PMEPA1 PNOC PTPRK RTKN SCGB3A1 SNX22 SPRY1 SSPN TEAD2 TUBB6 VAV2

Column: JEM_20190185_TableS1.xlsx-Table_S9-Unnamed_232
Caption: Tables S1-S9 (XLS)
Genes (28): AGER ANGPT1 AOC3 ARSG ASF1B BAIAP3 CC2D2B CEP43 CLCC1 CLDN9 CLEC7A CXCL6 DNAI7 DNAJB5 EPHB4 FAM193B GPX3 KIT MAPRE3 MPZL3 PPIF RAB40C RPS6KA5 SERINC3 SH3RF3 SULT1A1 TEK TRAPPC14

Column: JEM_20190185_TableS1.xlsx-Table_S9-Unnamed_233
Caption: Tables S1-S9 (XLS)
Genes (27): ALDH1L2 ALG2 CAV1 CCR10 COL4A4 DEPDC1 DIAPH3 GNL3 GPRC5D KCNN3 KDM5D LARP1B MET MIXL1 MMACHC MYEOV NETO2 NLRP7 NOMO3 OXCT2 PYCR1 SHCBP1 SLC16A14 SLC35D1 TM9SF1 TREML4 UGGT2

Column: JEM_20190185_TableS1.xlsx-Table_S9-Unnamed_234
Caption: Tables S1-S9 (XLS)
Genes (23): AKAP7 ANKH APOBEC3A AQP1 ATP1B2 BAG1 BPTF FEM1B FLACC1 FRMD4A FZR1 ITLN1 KLHDC8A MSI2 MYL4 NFIA NMNAT3 RFFL SOX6 SYT15 TAB3 TFDP1 TSPO2

Column: JEM_20190185_TableS1.xlsx-Table_S9-Unnamed_235
Caption: Tables S1-S9 (XLS)
Genes (24): ACKR1 CLEC3B COXFA4L3 CPNE2 CYTL1 HOMER3 HPD IER3 IGF1R IL27 ITGB4 KDM1B MYO7A NEBL PAQR4 RBMS2 RGL1 RPH3A SLC35A2 TMEM52B TRIM7 UBL5 YWHAB ZNF143

Column: JEM_20190185_TableS1.xlsx-Table_S9-Unnamed_236
Caption: Tables S1-S9 (XLS)
Genes (24): ACOT7 CDC7 CDCA7 CHAF1B CTLA4 DERL3 DOHH EBI3 ELOVL6 GPR55 HASPIN LAG3 LAIR2 MOXD1 MT1G PDGFRB PKMYT1 RAD51 RPL22L1 SGPP2 SLC25A10 SPSB1 UGT2B17 UGT2B7

Column: JEM_20190185_TableS1.xlsx-Table_S9-Unnamed_237
Caption: Tables S1-S9 (XLS)
Genes (16): APOL1 C3 C9orf152 CCL19 CD80 CEMIP HBEGF HESX1 IL6 LAD1 RGPD1 RNF213 SGPP2 TANK TWSG1 UBD

Column: JEM_20190185_TableS1.xlsx-Table_S9-Unnamed_238
Caption: Tables S1-S9 (XLS)
Genes (20): ARHGDIB ARPC1A CDC26 CFH DTWD2 EYA2 FAM89A HEATR3 IL22RA2 KCTD14 PPP6C SEC11A SNX14 SPACA9 SRSF9 STARD13 STON1 STX5 ZNF622 ZNHIT1

Column: JEM_20190185_TableS1.xlsx-Table_S9-Unnamed_239
Caption: Tables S1-S9 (XLS)
Genes (11): ALOX15 CKAP5 CRYBB2 HBS1L ICE2 RUFY3 SHLD2 TRAPPC2 VAC14 ZMAT1 ZNF441

Column: JEM_20190185_TableS1.xlsx-Table_S9-Unnamed_240
Caption: Tables S1-S9 (XLS)
Genes (21): A2M ALDH7A1 AMBP CCL20 COL1A2 COL5A1 COLEC12 EPCAM ERRFI1 FGA FGG GAGE12I IGFBP5 ITIH2 PEG3 PMEL RAI14 RASIP1 SERPINA3 SFRP1 TFAP2A

Column: JEM_20190185_TableS1.xlsx-Table_S9-Unnamed_241
Caption: Tables S1-S9 (XLS)
Genes (65): ACSS2 AGPAT1 AK7 ANK2 ATF5 ATP7B C12orf76 CADM4 CD151 CDO1 CFD CLIC4 CLSTN3 COL8A2 CTH DBN1 DNAH17 EPDR1 FAM135B FGF6 GCLM GCSAM GRB10 H1-2 HYDIN INSR IPO11 KCNJ4 KIF2A KPNA1 KRT75 LAPTM4B LIG4 MACIR MAMLD1 MAX MED16 MLH3 MPST NCK2 NEU4 NPSR1 OR9A4 PCGF5 PHF2 PKM PLTP PRG2 RAB4A RFNG RGS12 RGS16 RNF180 RNLS RSPH10B RSPH9 SIGLEC7 ST7 ST8SIA5 TOM1L2 TPM4 TTLL3 YIF1B ZMYND12 ZNF417

Column: JEM_20190185_TableS1.xlsx-Table_S9-Unnamed_242
Caption: Tables S1-S9 (XLS)
Genes (18): AMD1 ANKRD13D CNTNAP3 CNTNAP3B COQ10B DOCK11 GPBP1L1 H3-3A ITGB2 LCP1 MARK2 PDE6H SCRG1 SLMAP TAFA2 TMEM45A ZNF630 ZNF93

Column: JEM_20190185_TableS1.xlsx-Table_S9-Unnamed_243
Caption: Tables S1-S9 (XLS)
Genes (16): CFAP161 CLEC2L DNAH12 H2AC17 H2BC17 HSPB3 ITGA2 LHFPL6 MTHFD2L NXF3 PGA3 PGA5 SPHK1 ST7 TBXA2R VIL1

Column: JEM_20190185_TableS1.xlsx-Table_S9-Unnamed_244
Caption: Tables S1-S9 (XLS)
Genes (19): ATAD5 CDC45 CPSF6 DEPDC1B E2F7 E2F8 ESPL1 GINS4 GTSF1L KNL1 LRP8 NEIL3 NPTX1 PCLAF RGS1 SKP2 TEDC2 WDR90 ZWILCH

Column: JEM_20190185_TableS1.xlsx-Table_S9-Unnamed_245
Caption: Tables S1-S9 (XLS)
Genes (14): ARHGEF5 CAPN13 COL24A1 CREB3 DIABLO FBH1 KSR1 NLRP7 PALD1 RUNX2 SACK1A SLC39A9 TSHR UGT8

Column: JEM_20190185_TableS1.xlsx-Table_S9-Unnamed_246
Caption: Tables S1-S9 (XLS)
Genes (16): ABCC2 ADGRF5 C1orf52 C2 CALM2 CCDC149 COXFA4L3 GOSR1 GSTA5 MINDY1 OLFML2B RPL3L SIGLEC11 TSC22D4 TXLNB YWHAZ

Column: JEM_20190185_TableS1.xlsx-Table_S9-Unnamed_247
Caption: Tables S1-S9 (XLS)
Genes (14): ABCA3 AKAP11 CEP70 CLIC5 DNAAF9 DRC9 EID1 IKZF2 ILF3 IRAK1BP1 POFUT4 RORA TARS3 USP46

Column: JEM_20190185_TableS1.xlsx-Table_S9-Unnamed_248
Caption: Tables S1-S9 (XLS)
Genes (13): CENPP COPS5 COX6A1 ECT2 FAAP24 KGD4 KIF19 MEA1 NUF2 SMIM43 SPAG6 UBQLN1 ZNF519

Column: JEM_20190185_TableS1.xlsx-Table_S9-Unnamed_249
Caption: Tables S1-S9 (XLS)
Genes (11): CCM2 CCR2 DDB1 DGKA FAM13A FSD1L GNAT2 NOMO1 NPEPPS TMEM176A TRIM14

Column: JEM_20190185_TableS1.xlsx-Table_S9-Unnamed_250
Caption: Tables S1-S9 (XLS)
Genes (8): APCDD1 ARPC2 CD163L1 HSD3B7 PKD2L1 RNASE3 SACK1A STK38

Column: JEM_20190185_TableS1.xlsx-Table_S9-Unnamed_251
Caption: Tables S1-S9 (XLS)
Genes (9): ACOX2 C1QC CFAP43 DEFB1 G0S2 PRUNE2 SSU72 ZNF410 ZNF462

Column: JEM_20190185_TableS1.xlsx-Table_S9-Unnamed_252
Caption: Tables S1-S9 (XLS)
Genes (91): ACBD4 ADCK5 ALS2CL ANKZF1 ANO8 ARL6IP4 BAIAP2L2 C1QTNF6 C1orf159 CCDC191 CCL23 CDH23 CDK10 CDK5RAP3 CES4A CFAP410 CHTF18 CKB CLDN15 CLDND2 CLEC4C CNTNAP1 CPA3 CPA5 CRELD1 CXCL8 CXorf65 DDR1 DNHD1 DTX3 EFHC1 ELMO3 EPN2 FCER1A GLI4 GPC2 HDC HEMK1 IRF5 KCNH8 KLHL17 LENG8 LIG1 LMNTD2 LRRC26 LYG1 MRPS21 MUC20 MYBPH NOXA1 NPR2 OBSCN OSBPL7 P3H2 P3H3 P4HTM PLXDC1 PLXNA3 POMT2 PRRT2 RADX RHPN1 RPL32 SERINC5 SIRAL2 SLC17A9 SLC23A3 SLC25A35 SLC29A2 SLC6A16 SPEG SPINK2 SPPL2B SRRM2 TGFB3 TMEM50B TMOD4 TNFRSF21 TPPP3 TRIM51 TSPYL2 VPREB1 WDR27 WDR97 WNT10B ZDHHC1 ZNF135 ZNF177 ZNF491 ZNF692 ZNF76

Column: JEM_20190185_TableS1.xlsx-Table_S9-Unnamed_253
Caption: Tables S1-S9 (XLS)
Genes (10): ABHD17B ABR BTN2A1 ELMO1 EPB41 F8A3 MIIP SON USF2 YTHDC1

Column: JEM_20190185_TableS1.xlsx-Table_S9-Unnamed_254
Caption: Tables S1-S9 (XLS)
Genes (9): BCR EPHX4 GAL H2AC25 LCLAT1 NPPA RPL19 RUNDC3B ZNF365

Column: JEM_20190185_TableS1.xlsx-Table_S9-Unnamed_255
Caption: Tables S1-S9 (XLS)
Genes (8): ATPAF2 NCAM1 PALM2AKAP2 RAD51D TMEM107 TRIM14 WDR53 ZNF326

Column: JEM_20190185_TableS1.xlsx-Table_S9-Unnamed_256
Caption: Tables S1-S9 (XLS)
Genes (88): AAAS AGL ANK3 ANKRD27 ARHGAP31 ARL13B ARMCX6 ATP2B1 ATXN10 BBS7 C18orf54 CAMSAP2 CCDC34 CD320 CDIN1 COL4A3 CRTAM CXCR3 DCAF1 DENND4A EIF2S2 FAM114A2 FAM53A FBXO22 FUOM GATM GIMAP2 HDAC8 IL7 ITGA3 KLC1 LANCL2 LUC7L2 MAGEF1 METTL21A MSH2 MTFP1 NACA2 NBEA NUDT14 OGFOD3 PALB2 PHF14 PI4K2B PIP4K2B PJA1 PLAG1 PPIL2 PPM1K PQBP1 PRIMPOL RAD1 RALGPS2 RHPN2 RPL8 RPS3A SATB1 SAV1 SCAPER SDHAF4 SDK2 SEL1L3 SH3RF1 SLX9 SNTA1 SYNJ2 TADA2A TAFA1 TERF1 TMEM268 TNFRSF18 TNIK TOE1 TRIM37 URB2 UTP15 WRAP53 ZFP30 ZNF132 ZNF138 ZNF236 ZNF28 ZNF432 ZNF565 ZNF623 ZNF667 ZNF772 ZSCAN25

Column: JEM_20190185_TableS1.xlsx-Table_S9-Unnamed_257
Caption: Tables S1-S9 (XLS)
Genes (50): ABCG1 AKIRIN1 ARL4A ATAD5 ATP6V1G2 ATXN2L BDP1 BEX3 BRD10 CCDC18 CLEC2D COA8 CTAGE6 CUBN DHX57 DNMT3A EDN1 EHMT1 EPB41 FANCG FBXO44 FOXC2 HOXB6 ING4 IQCN LCAT LRCH3 MAPKBP1 MRE11 MSS51 NBPF9 NFATC2IP NFATC3 PRPF39 RBBP6 SART1 SEC24B SF3B1 SLFN13 SPDYE1 TCEANC2 TEP1 TRMT10B TTC14 UBE2J2 UVSSA WWOX ZNF346 ZNF514 ZNF563

Column: JEM_20190185_TableS1.xlsx-Table_S9-Unnamed_258
Caption: Tables S1-S9 (XLS)
Genes (87): ABHD4 ABITRAM ADGRF3 AMACR ARF1 BOD1L1 CATIP CDC42 CGRRF1 CITED4 CLPTM1 CMTM1 CNTROB CSNK1A1 CTDSP1 CTNS CUL4B DENND1C DGAT1 DHX40 DNAAF3 DNAJB12 ELMO1 ELOVL3 ERF FAM131A FAM89B FKBPL FLYWCH1 FUZ GCC2 GZF1 HECW2 KBTBD6 KXD1 KYAT3 LYVE1 MAP2K3 MAPK1 MBD4 MED13 MED13L MIEN1 NFAT5 NLRX1 NR2C2 NUP98 PDCD10 PHF23 PKD1L2 POLDIP2 PPFIA1 PPM1H PPP2R2D PRAF2 PRDM2 RAMAC RFNG RNF111 RPS6KA3 RRAGA S100A4 SEL1L SKP1 SLC35A2 SLC67A2 SPAG1 SPAST SPATA2 SSNA1 STX2 SULT1A2 SYF2 TNRC6B TPT1 TSC22D3 UNC119 UPK3B USP33 WAC WDR20 WRAP73 YBX3 YPEL2 YPEL5 ZFAND2B ZNF608

Column: JEM_20190185_TableS1.xlsx-Table_S9-Unnamed_259
Caption: Tables S1-S9 (XLS)
Genes (88): ABHD12 ACADS ANKRD16 ANKRD39 ARHGAP17 BCL7C BLM BNIP1 BOLA1 BRMS1L C2orf42 CAMKMT CDIP1 CELA1 CLN5 CSNK2A2 DDX31 DYNC2LI1 EEF1AKMT3 ELP6 ERGIC3 FAM234B FASTKD3 FEZ1 FTSJ3 GIPC1 HSCB ICOSLG IFT46 IL27RA JMJD4 LIMS2 LPAR5 MAGEE1 MARCKSL1 MEOX1 MPI NCAPH2 NCDN OXLD1 PAOX PCBP4 PEX11B PLAAT4 PLSCR3 POP1 PPAN PPP1R8 PRSS21 PSMD10 PSMG3 PTGES2 PTPN4 RAB30 RAB33A RASD1 RCC1L REPS1 RETSAT RMND1 RPP38 RPTOR SERPINI1 SGF29 SIK1 SPATA7 SPRYD4 STARD5 TEF THEM4 TIMM8A TP53 TRIM47 TTYH2 TYW2 U2AF1L4 XKR6 XRCC3 YDJC ZBTB39 ZKSCAN2 ZNF324B ZNF444 ZNF517 ZNF691 ZNF821 ZNHIT2 ZNRD2
